Gene lists read by software from the paper's tables and supplementary files (Rummagene). Names were converted to human gene symbols, whatever the organism studied; row order is not kept.

Genes (19): PPP1R15A, CALR, SIRT1, SIRT3, ATF4, DDIT3, HSPA5, EIF2AK4, CANX, CCT4, SOD2, CCL2, XBP1, SOD1, SOD3, ADIPOQ, ATF6, IL6, EIF2AK3
Column: 13098_2021_623_MOESM1_ESM.docx-0-Table_S1_Gene_Expression_of_adipose_tissue_3_and_6_months_post_RYGB_compared_with_Baseline; 13098_2021_Article_623.nxml--Unnamed_0; 13098_2021_Article_623.nxml--Correlation_statistics_1
Caption: energy homeostasis, adipogenesis, mitochondrial biogenesis, ERS and amino acid metabolism, summarized in Additional file **1**  Additional file 1: Table S1. Gene Expression of adipose tissue 3 and 6 months post RYGB compared with Baseline

Paper: PMC7887793
